Paper: PMC6937981 (part 2 of 2)
Source: Rummagene, which extracts columns of genes from supplementary tables. Genes are given as human symbols even where the study used another organism, and not in the table's order.

Column: 13195_2019_558_MOESM1_ESM.xlsx-Salmon-allLLIDs
Caption: co-expressed module eigengenes—ME—to three traits, sex, age, and APOE genotype (Additional file 6: Figure S**1**)  Additional file 1: Table S1. ME membership
Genes (29): KDM5C, RPS4Y1, RRP7A, NLGN4Y, HEBP2, RBKS, THSD7B, DDX3Y, INCA1, AKR1E2, C16orf46, MRPL53, PUDP, UTY, USP9Y, FBN3, EIF1AY, DDX3X, PHPT1, PPP1R36, SRA1, GLTPD2, ZFX, ADCY3, KDM5D, VSIG1, PCDH11Y, TMSB4Y, ZFY

Column: 13195_2019_558_MOESM1_ESM.xlsx-Red-allLLIDs
Caption: co-expressed module eigengenes—ME—to three traits, sex, age, and APOE genotype (Additional file 6: Figure S**1**)  Additional file 1: Table S1. ME membership
Genes (566): ZNF266, TUNAR, ZNF404, TUB, RGS8, ZNF221, NACAD, DENND6A, ZNF83, GALNT7, KLF7, EIF2D, PRICKLE2, SLC16A10, PCDHGB5, ZMYND19, HEMK1, AKT3, RUFY2, ZNF175, CCNE2, PWWP2A, TEK, CAPN9, PPP2R1B, CSTPP1, CPB2, SLC24A3, NAT14, DPYSL5, NMUR2, PKIG, XPC, POMT2, PDE8B, GALM, CAVIN4, H3C2, STAT2, PCDH18, TUT7, RTTN, PUM3, BICD2, SRXN1, PDE8A, ZNF26, CBLB, C5, COCH, TJAP1, IVD, KAZN, SLC2A2, ROCK2, MYO18A, ZSCAN26, TTF2, HGF, IL27RA, DENND1B, EME1, LDLRAP1, MPP7, PKDREJ, PSME4, INTS6, ANKHD1, FAM219A, ATP1B3, PLXNB3, CD163L1, MDM4, TMEM131L, SEMA3B, KCNA3, CTTNBP2, CHST10, CDR2, BHLHE40, PRCD, FBXL17, NUMA1, TTC39C, LRATD1, TMPRSS3, C1QTNF6, DNAH17, NDNF, PIGO, OFD1, NVL, GEMIN8, DRC10, KIZ, AGO2, SBSPON, BCL2L13, KCNH8, PDYN, PCBP4, CCDC149, ZNF649, PTGES2, ALG13, GCFC2, FAM124A, PGP, FKBP1B, MON1A, AMPD3, RNF144A, SASS6, CA11, ZNF829, NRDE2, CCM2, ACKR2, ACY3, DGKB, TMEM131, FOCAD, SLC13A3, GLCCI1, MPL, LSMEM2, TRAF1, CCDC82, SMIM5, VPS4A, GALNT12, EIPR1, ZKSCAN7, ZNF48, PHF20L1, GJB2, LHX6, CERCAM, ZNF417, NAV1, BID, CEP85, TMEM229B, RHOBTB1, MBTD1, TP53TG5, MPZ, MAN2A2, TMEM132D, ATF7IP2, MAGEC3, EEIG1, SATB2, WHRN, CRKL, ARHGAP21, PHLDB1, GAB1, HOMER1, SMC4, KCNN2, EFHC2, BACH2, UBQLN4, XXYLT1, VPS26B, UBP1, DUSP3, PPP1R3F, SYTL5, PPP1R3E, IGFBP4, PLA2G15, MTTP, MYRIP, CECR2, DOK6, COL16A1, PTPA, ZNF431, ACAD11, SACK1D, CCNO, CTNNA2, EBLN2, WNT11, MTR, SPG11, ACAA1, ABCA2, XPA, DOCK10, BATF3, ACOT9, RARS2, PIGL, IDNK, RNF180, ZNF559, SLC2A12, ANO5, TWIST1, GRID1, KIAA1328, ITFG2, PHF23, UBE4B, PNPT1, NT5C3B, SMCR8, SLC4A7, SETDB1, FRMD3, SEMA4D, WDPCP, ANKFY1, MAFB, SUSD1, USP40, SUPT20H, RERG, TMC6, NOL8, TTLL9, MPDZ, PGAP2, EZH1, CDK5RAP3, DAAM2, FCHO1, FAM53A, IMPG2, FAM110B, MAT2A, THAP6, BSPRY, GANC, SYT9, ZFPL1, H3C3, CCDC77, SHPK, TGFBRAP1, ZNF211, PRIMPOL, AK2, ZNF506, CAPN1, MCUR1, CNR1, ERI2, TTC23L, HID1, PTPN9, SRGAP2, KRABD2, SRRM1, UCK2, BLID, GFOD2, ICE2, CGN, SSU72, GNRH1, PIWIL4, CAMK1, ABCA6, UTP6, PHIP, GCDH, ABCB10, C9orf85, CA5B, CD22, JUP, EFNB2, NRP1, KIAA0586, SAMD13, CMBL, ADAMTS14, DIP2A, ODR4, NEK9, SIDT2, TMEM132B, RBMS3, NME7, ZSCAN30, SLC26A9, REV1, SLC9A2, STAMBPL1, CDC16, USP48, ABHD14B, ZNF471, JMJD1C, ZNF594, SHC3, TRMT13, WDR59, GINS4, WSB2, ZNF638, ZNF518A, BRINP3, COL10A1, SCAPER, SLC41A2, TRIM62, USP46, NEK3, ABI3BP, FSIP2, SLC16A8, CYP4V2, UNC13C, SNX29, FBLL1, KCNA6, RASD1, VTI1B, S100PBP, BIN1, ENO4, ZNF354B, ARHGAP22, NASP, HOMEZ, STARD9, TMTC1, WDFY2, KCNJ11, DMTF1, DTHD1, DDX17, RTL6, CCDC15, RBM4, NCBP3, CES4A, ERVW-1, TIA1, SERGEF, TET2, GPR26, ITPRID1, WDR20, NSUN7, CCDC159, ZKSCAN1, GCLM, CDYL2, ARHGEF12, INO80D, TTC7A, ENOX1, CCDC150, ZNF283, CCDC14, NEMP2, PISD, UAP1L1, TRA2A, KMT5B, ZNF713, ROGDI, UBE2M, NSUN6, SNX22, SHTN1, TMEM63A, SRR, GNAL, RHBDL2, HRH1, NT5C1A, POLA2, CDK18, MYO15B, FAM117B, SLC10A6, CCDC3, UBL4A, TSPAN9, TCHP, SERPINI2, SLC1A1, TRPC4, ZNF662, VWA3B, BEST1, CUEDC1, PHC3, B3GALT1, SENP7, MYL6B, CCND2, ZNF397, NRBP2, CLDN12, ETS2, PYROXD2, KCND2, ZXDA, KIAA1755, PIP5K1B, P2RX7, EEF2, SEC14L5, FNDC4, DEXI, DIO2, CYP4F12, ANKRD18A, FUBP3, PICK1, C2orf68, PLEKHA2, TKT, MXRA7, TESK2, MAP2K5, FAM227B, CHST2, HPCAL1, PDE6B, PSRC1, FAM178B, ZNF226, GATAD1, CEP295NL, ADGRL3, WDSUB1, GGCX, RIMS1, ADAMTSL3, MSANTD2, SLC4A5, ZNF333, KCNA1, SFTPC, PTK6, PINK1, LIG3, ITGB1BP1, DICER1, KLHL3, TNNT1, MYH7B, EPB41L2, ZNF337, ARHGDIG, ZNF548, GAL3ST1, MAP7, C10orf90, SMARCA1, CLEC4G, ZNF780B, IFNGR2, FNBP1, CPT2, PLA2G6, POLR3G, SUSD4, MARK1, C11orf65, FBN1, CCNI2, WSB1, RGS14, C1QTNF3, NEMP1, SLC25A16, FAM149A, SPAG8, NADSYN1, ZNF112, PIK3R3, TRPV3, DAPK2, BCL7B, CFAP70, RAPGEF6, DST, SESN2, CRYBG3, NCKAP5, CEP19, PIK3C2A, INVS, PDE7A, FAM234A, GTPBP1, ZMAT1, NFASC, GPAT2, TAS2R40, PDE7B, PLEKHH1, MEDAG, NGB, VPS13B, LRRC63, AZIN2, ZFHX4, CERK, MCHR1, TSTD3P, DHRS1, BRD9, FRA10AC1, C3orf18, ZBTB39, NKX2-2, PAN2, INF2, MAP4K5, CCDC54, DSCAML1, CXCR6, ARHGAP17, ZNF141, HSD17B3, RBP3, DUSP19, AOPEP, TSGA10, STMN3, RECQL5, SNTB2, TSTD2, NSL1, EXO1, RNF175, SIK3, VPS13C, HMGN1, ZBTB5, ZNF565, ARHGAP1, TERF1, TET1, CHKA, IFNK, ZNF610, FUBP1, MTERF2, SNAP47, LURAP1, STK24, CIMIP6, SGPP2, HDAC6, GBA2, GRM8, PPARG, TECPR2, ILRUN, GRK5, ZNF347, FBXL15, PGAM5, SH3BP5L

Column: 13195_2019_558_MOESM1_ESM.xlsx-Purple-allLLIDs
Caption: co-expressed module eigengenes—ME—to three traits, sex, age, and APOE genotype (Additional file 6: Figure S**1**)  Additional file 1: Table S1. ME membership
Genes (161): SNAPIN, HADHA, NTSR2, S1PR1, PTTG1IP, DCAKD, MYBPC1, AHCYL1, LMOD1, PON2, BMPR1B, ID4, FAM120AOS, DMGDH, SLC2A10, ACSS3, LGR4, C16orf89, TP53BP2, NDRG2, ALDH9A1, AGT, HEPACAM, SLC4A4, CYP11A1, SDS, GPC4, PIPOX, WLS, RAB34, TCTA, S100A13, ACSM5, LEPROT, TRDN, ACAA2, TMEM231, ARPIN, RXRG, HSDL2, ZFYVE21, LRTOMT, ACSS1, GPT2, ADD3, ENKUR, PDLIM3, GPC5, CRYL1, NT5E, DPY19L3, SLC16A1, TEX9, CRB1, MED29, SUCLG2, POFUT3, GABRG1, BBOX1, DMRTA1, GPAM, DIAPH3, STON2, FGD4, SPON1, SNX5, RGS20, ANGPTL1, LIX1, AGTRAP, CAVIN2, MYH15, CHI3L1, NKAIN3, LCTL, CTPS1, H2AC20, DECR1, PXMP4, SLC7A11, PLPP3, STOX1, SNTA1, IL17RD, PAMR1, GLUD2, LGALS3, PRDX6, IDH2, IL17D, NARF, CFAP210, MYOZ1, PITPNC1, TRIL, TMEM123, SLC16A9, GATM, GJA1, GDPD2, PREX2, NTRK2, FGFR3, HSD17B6, CD109, RAB41, ALDH4A1, CST3, ETNPPL, SOX2, GNA14, PCYT1B, SULT1C4, CDC14A, RHOBTB3, ACACA, MTM1, DHTKD1, LRIG1, GLUD1, NADK2, SLC14A1, P2RY1, ZNF229, STK33, ATP13A4, MLC1, STK17B, NEK11, PIK3IP1, GNG12, MCC, NPAS3, ZBTB10, ENHO, EFEMP1, CDH11, ADCY2, GPR137B, BMP7, LPAR3, SLC44A2, CHCHD5, CLDN10, PLSCR4, GMPPB, ACBD7, RHOB, ALDH6A1, AK1, MYOM1, ALDH2, ABLIM1, MRO, GASK1B, MDFIC, RAB30, CYBRD1, SHMT2, CPNE3, INSL6

Column: 13195_2019_558_MOESM1_ESM.xlsx-Pink-allLLIDs
Caption: co-expressed module eigengenes—ME—to three traits, sex, age, and APOE genotype (Additional file 6: Figure S**1**)  Additional file 1: Table S1. ME membership
Genes (198): GPR183, CASP4, CD59, MXD1, YBX3, COL4A1, CCN1, SEC61A1, NPR1, EIF4EBP1, AMY2B, LYZ, FAM89A, DLL4, NOD2, LSP1, JUN, SLC16A3, IL2RG, CDKN1A, MMP9, PYGL, RNF144B, SLCO4A1, SHC1, TCAF2, PDLIM1, C7, ADAMTS1, ZNF658, COL4A2, GBP2, CCL2, C5AR1, SOCS2, POLR2H, SAT1, FN1, S100A12, KCNE4, NR4A3, TNFRSF10D, AEN, ACAN, TNFRSF10B, STX11, IFITM3, ANKRD37, SYTL3, SLC11A1, FPR2, CEBPB, PPP1R15A, TAGLN2, DDIT4L, CXCL8, VNN1, CXCR4, REL, TNFRSF12A, ITGA5, IL18RAP, STAT3, PLP2, ITGB3, HILPDA, MGAM, OSMR, GEM, CREM, ANXA2, POLG, ZNF527, TREM1, MMP14, CR1, TGFBI, JUNB, IL1R2, ZNF195, KLHL6, MYO1G, SEMA3F, CDK2, POFUT4, F11R, LDLR, MSR1, BRWD3, PLOD2, FGF11, SERTAD1, S100A9, PDK1, C1R, TNFRSF1B, MYCT1, PPP3CC, OSM, CSRNP1, SRGN, ZNF596, PLSCR1, MTFP1, TRIM5, PFKFB3, CDCP1, ELAC1, SECTM1, BCL6, H2BC11, ARID5A, SERPINE1, ADGRG3, PLAUR, MAFF, MTHFD2L, CD177, GADD45B, RGS1, TFPI, TM4SF1, IL15RA, TNFRSF11B, CXCL1, DHX35, IRAK3, WEE1, ITPKC, ANGPT2, P2RY6, ZNF214, THBD, GPRC5A, SERPINH1, MMP8, DUSP1, TES, S100A8, THBS1, SMIM3, DHRS13, CXCL2, CHD8, IFITM2, ADAMTS9, AKAP13, RASSF1, IL1R1, LOC102724428, VEGFA, KLF10, TIMP1, ATF3, TMEM177, CFI, SNX25, RELB, C11orf96, PIM1, PALB2, ZFP36, RGS16, FLT1, ETV6, TNFAIP3, SLC3A2, BTG1, HMOX1, TNFRSF1A, ICAM1, TRIP10, SAMSN1, CLEC2B, STC1, PECAM1, MAP10, VNN2, RAB20, IL6, SOCS3, MCL1, HSPB1, ETS1, NR4A1, PNP, ARHGAP29, MACROH2A2, MPZL2, CHSY1, RELT, ADM, FOS, NR4A2, PPP1R3B, MGAT4C, BMF, COX10

Column: 13195_2019_558_MOESM1_ESM.xlsx-Grey-allLLIDs
Caption: co-expressed module eigengenes—ME—to three traits, sex, age, and APOE genotype (Additional file 6: Figure S**1**)  Additional file 1: Table S1. ME membership
Genes (744): SNAI1, PPM1M, HIF1AN, HELB, PIWIL2, ACTA2, PEMT, RGPD3, FBXO5, ACOT1, GSTM5, TSPAN33, SEMA3G, PRAF2, CACNA1S, CHRNA6, SUPT3H, PLBD2, KRABD5, ETV1, SMIM10, KIF2C, OR1Q1, EPG5, ATP6V1E2, BSDC1, CAAP1, PECR, MPPE1, RHO, TDG, H2AC4, NPNT, SPACA9, OIP5, RTL8A, C10orf143, SIRPB1, MED27, ZNF30, CEP72, FAM219B, AMBRA1, NUDT5, RPRM, RGS22, CD52, NCAPH2, LRR1, ELL3, B3GALNT2, IFT43, ESRRB, ALKAL2, C19orf73, POLR2F, HLA-DRB1, ZCCHC7, RTL9, INTS9, UMPS, LY75, ZKSCAN4, USP50, ASB1, FRMPD1, RASEF, KNL1, SEC24A, SPSB4, CALHM6, CSKMT, OLR1, ASGR2, EPHB3, GIPC2, PINX1, UBE2G2, IFRD1, C6orf52, DCDC1, GPR143, ZFP3, LEFTY1, H2AC12, SLC26A5, RIOX1, RGR, PDPN, CEP85L, NKAPL, CAVIN3, RBM15B, LRRC23, UNG, FER1L6, ITGB3BP, ACADL, PCYT2, TNFSF10, PERP, MAGIX, HS3ST4, ZC3H14, BDH1, VWA8, MMRN1, EOLA2, SERPINA5, PCBP1, SPATS1, SLC25A30, CD72, OR3A2, HESX1, KCNN4, ITM2A, TBCK, MOB2, HS3ST2, SPMIP5, CNMD, CBS, ZNF114, ASB3, S100A16, MAPKAPK5, H1-2, GALR1, PRODH, POLR2J2, DUSP4, EWSR1, ORC1, INTU, SOCS7, CYP1B1, HLA-A, CNOT11, COL3A1, TBC1D10B, STX5, CENPX, CLIC5, H3C7, CYTH2, KCNA5, CHAC2, SEMA3D, CLXN, RPS16, RPUSD3, GSTM1, PRKG1, CCN2, UBE3B, TMEM225B, RMDN2, EMB, GDF9, GTSE1, ISM1, ECRG4, PTGES3L, GPN2, REEP6, PTPRE, CCDC148, ZNF724, TOR1B, TDRP, NXPH3, ABRA, CD300E, OCEL1, LRRC55, OXTR, NCAPH, LRRC42, HPDL, ZNF492, NUF2, NOL9, KCTD21, TPRKB, SFN, XPO5, PSG5, RBMS1, ARNT, SIGMAR1, NUDT16L1, ATF5, CLEC3B, TMEM191B, KIF23, CLEC4A, DNAH8, RPP25L, NMI, PKHD1L1, BTN2A2, JMJD4, DPM3, COL13A1, CD80, SLC39A3, PNLDC1, BDH2, PHLDB2, BLACAT1, PRDM6, DSP, AURKC, SYNDIG1L, CDC25A, DNLZ, ZNF706, DTX4, EGF, HDX, ALDH16A1, FANCD2, ANKRD27, ERICH2, INTS12, TMEM223, PCDHA3, ZNF77, AKIP1, C12orf75, PEX39, CXCR2, GNAZ, DTWD2, HFE, PHF13, TRIT1, DLST, C1orf87, MYOCD, TPK1, ZNF689, RAG1, SNAPC2, TMEM243, P2RX4, HPGD, SLC25A26, ZNF630, FRRS1, ADAMTS12, F2R, ABHD17C, CPZ, H2BC9, SACK1G, MR1, CLEC11A, HLA-B, IPPK, PRRG2, ZNF784, ZMYND10, EOGT, BANK1, PRKAB1, HSD17B13, UBE3D, XAB2, DCHS2, LHFPL1, WRAP73, GDF6, BCL2L15, EXPH5, HGS, PARPBP, ZFYVE1, DRC7, PDE3A, SELP, LRIT1, NUP62, PPP1R35, ACOT2, OXSR1, TECR, OTUD7A, CORT, INKA1, HS3ST3B1, XKR9, BIVM, DACH1, TIGD4, TTC13, LYPD1, FANCE, GTPBP6, CEP57L1, BHMT, PLA2G5, ICOSLG, STK17A, SPRYD4, TAGLN, SCYL3, C9orf50, ASPHD1, PPP1R17, NPIPB8, ERICH6, PHOSPHO2, SUV39H2, GPAA1, ZNF530, HELZ, SFRP4, NUSAP1, FMOD, TBCE, PDXDC1, RNF212, CLEC20A, TRIM67, GPR3, CAB39L, CCDC73, MRRF, SUGCT, TRIB1, NOG, SPMIP6, USF3, EGFLAM, TXNRD2, FBLIM1, TMEM215, TAF6L, PCDHGA3, NQO1, ZNF443, ZSCAN5A, AIMP2, IKBKG, FBXW12, NSD1, FAN1, IDI2, DCPS, FSTL1, FIBIN, CENPL, SRSF10, TOP2A, RNF121, KLC3, GATD3, C19orf67, RCL1, NUDT19, OTOA, SUOX, CCDC138, VMO1, MIA2, C1S, ZNF778, B3GALT6, TPD52L2, GBP4, MXRA5, ZNF736, COL15A1, HBA1, TUBB2B, SF3B4, LRRC37A, SLC18B1, FADD, MEIS2, RGS5, STIL, RNF214, UBTF, LOC105369669, C4BPA, SLC47A1, GAR1, GLYATL2, KAZALD1, ZNF239, TYW1B, WDR77, MT3, RPIA, CDC26, GUCA1B, TMEM154, CDH2, STBD1, PTBP3, ERO1B, WASHC2C, LOC102724594, TEKT1, EDN1, BEND3, SPATA4, OCA2, RRP1, GCNT4, NOM1, PIGB, ANKRD7, CD36, CTNNBIP1, FRAT1, RNFT1, DUSP9, AHCTF1, G0S2, OVCH2, HMBS, VGLL3, CCR2, CCDC71L, BDKRB2, FN3K, HSCB, MLX, LPL, PBDC1, ZNF407, METTL27, GJB6, PDGFC, FBN2, PMAIP1, RTL8B, HADH, MYC, H2AC11, TARBP2, MLPH, ENDOU, LOC102724023, TTPAL, ENPEP, BORCS5, HLA-DQA1, CD248, GMEB1, ERCC5, DNAAF10, KRT86, SLC2A14, RAD50, LRRC3B, GLP1R, DOP1A, BLOC1S3, GTF2IRD2, PLD5, NANOS1, OAZ3, C1RL, CARS1, SDHAF2, H1-5, DDX52, C3orf52, CFAP161, PCGF6, BCL10, ATG7, LIPC, CH25H, TMEM161A, PLCXD1, PALMD, MRGBP, TLCD1, AXDND1, INTS3, NKIRAS2, ALG3, SIK1, E2F1, TMEM62, POP5, PCDH10, ZNF284, DYNLRB2, ERCC1, TRMT11, OAS1, EDNRB, CA12, NCAPG, CARNMT1, SHLD1, KLRC2, FABP7, C12orf42, TDRD12, BANF1, TYRO3, ATRIP, NEBL, PROSER1, LIPT2, ZNF185, VDR, ABCB4, ZSCAN31, RPL36A, SOX15, PGBD2, SERPINB8, PRLR, TGS1, DET1, KLHL1, ARL11, ZNF648, LMAN2L, TRNP1, AEBP2, FYB2, ECHDC3, DHRS4, SCML2, PDRG1, PIH1D2, STK31, ZKSCAN5, MBOAT7, FZD4, ODAD2, WDR55, WDR45, TMEM254, GNGT2, NDUFAF8, MOB4, OGN, WDR5, SGCD, ARG1, SIM2, MPLKIP, F5, TMED6, TMEM132C, PRSS27, LSM14A, AURKA, TBL3, SLC30A2, RNF122, NIPAL1, PGAP3, NAA10, LRBA, RAB7A, CALHM5, DHX32, TSLIG1, RMND5B, ACO1, DUSP6, MPV17L2, KCTD6, CFAP90, REM2, PPP1R21, PTPRA, TMEM52B, CCDC190, MOCOS, SLC10A3, MPEG1, FBXO6, HLA-DQB1, ARSG, GPX7, ADRA2A, ZNF671, SLC16A12, KRABD1, ICAM3, ZNF449, ZNF883, DOLK, B4GALT4, KCNK6, ZNF835, H1-4, TMEM222, TMEM238L, PI4KB, COL1A1, METTL2B, OR2L13, NFKBIE, SNX7, TMEM217, ASTN2, CEP20, EGR2, MYCL, MYOZ2, SPINT1, H2AC17, CLDND2, ZNF888, MORN5, FOXO3B, FBLN2, EDEM1, MAOA, IMPG1, PADI4, FCGR3B, MFGE8, RMDN3, DDX11, ID1, RAB32, SCNN1G, NDUFAF6, SMCO4, GNL3L, LYLDT1, FAM133B, DCLRE1B, PAPPA2, CSTB, ZBTB21, ATG4A, CNTNAP3, ZNF718, MAP3K4, SEC24C, SMYD1, HLA-DRB5, SELE, KLC4, SMARCB1, AQP9, TMC5, DMC1, DUSP15, ZNF418, CD6, CDK1, CMTM8, PBLD, DNAH14, TADA2A, AAR2, HORMAD1, CWC27, ATIC, SRL, ADGRG7, KCNK7, SKA3, ANGEL1, LCA5, HES4, GPAT4, RBM44, RP9, TPBGL, SLC25A15, MDP1, FTCDNL1, CFAP300, FAM24B, TXNRD3, INAFM1, AP4M1, SLC14A2, CPLX3, OXLD1, NDUFS7, HAVCR1, MAGOHB, TSPAN6, FREM2, SEC24B, HMOX2, SNAI2, PRELID2, SCGN, ISG20, IRAG2, H2AC13, SRP14, CMC1, CXCL12, KIF5C, ACBD6, DHDDS, COX20, EDN3, SFTPA2, BTBD7, CFAP58, RBM20, ZNG1A, SLC35G1, PFKFB1, CFAP299, FHIT, ALPL, CTAGE1, ZNF354A, ZNF212, GMPPA, CXCL5, GJA5, SYTL2, MTMR8, PCDHGA2, CKS1B, ZCWPW2, SAMD3, SNRPA, PRIM1, MYO7B, SCPEP1, USP45, CC2D2B, CYB5R5, SFXN4, KIF25, SYNRG, RPS26, ZKSCAN3, GRB7

Column: 13195_2019_558_MOESM1_ESM.xlsx-Green-allLLIDs
Caption: co-expressed module eigengenes—ME—to three traits, sex, age, and APOE genotype (Additional file 6: Figure S**1**)  Additional file 1: Table S1. ME membership
Genes (681): CHD3, ZNF473, SORBS2, CRMP1, NEDD4L, MAP3K9, NEURL1B, TMEM218, ABCB6, TANGO6, ABCG8, ELOVL7, GPR63, GSK3A, GPR176, CDK5R1, NEXN, SYT3, CEP78, IRGQ, DLGAP1, PHF7, ZNF613, MCOLN3, WDR70, CACNA1F, EPHB6, SAXO6, CCDC184, KCNK3, RNF26, ATM, SKP2, KCNS1, SUPT5H, INO80C, NMT1, TMEM127, CCDC88A, KIF3B, SDC1, LMCD1, ZNF232, KATNB1, UBE2O, NUP98, ADD2, FNDC9, TAS2R39, RAB15, DSC2, MGME1, MTA3, MLH3, AMER3, ARMC6, SLC12A5, GFRA2, ILKAP, CCDC39, EFNB3, SLC7A8, CASP8AP2, ARNT2, FAM131A, DRP2, SAMD5, CPLX2, ZNF879, TEF, PRKAR1B, CAPN7, ENOSF1, CENPV, SUPT6H, ATCAY, DUSP26, C1orf21, ZMYM3, CHRM4, MAPK8IP2, SYT12, RUSC1, CACNG8, SPTB, MICAL2, PPL, RCOR1, LONP1, ZNF19, ANKH, NLGN4X, AP4E1, ANXA1, NOMO3, TMEM25, AACS, KCNJ6, NGEF, DRG2, HECW1, SORCS3, CLTB, SLC6A17, MEX3B, CELF2, SYNGR1, PHACTR1, KCNK9, SHROOM2, PTPRN2, CAMKK2, SPPL2A, TBR1, KCNAB2, EDNRA, GIMAP2, CREBZF, CNNM1, RRH, SAP30, LRRTM1, MAP6, TTC9B, IRF2, PRSS36, MAST3, HTR1B, ZNF763, OPRL1, TMEM178B, RSPH14, UNC13A, ZNF486, RBL2, CARF, MATN2, UBXN6, ACVR1B, EFCAB10, E2F5, PRDM2, SLIT1, WSCD2, FNDC5, RNF212B, MCCC1, ACHE, TANC2, GALNT17, TUBG2, CYP26B1, KLHDC8A, TRMT2B, FADS6, FHOD3, GPR162, GMNN, ERCC6L2, ZNF90, ACAP2, LHFPL4, PACSIN1, FRY, WDR49, SLC1A2, KCNA2, POMGNT2, CHGA, CADM3, ZCCHC3, ALAS2, YAF2, RAB11FIP5, ATG9A, EXTL3, ARHGEF7, NAT1, GLS2, METTL17, KCNJ4, GFOD1, PCLO, VPS13D, CALCOCO2, LMTK2, CHRNB2, SLC41A3, BRMS1, SCAF11, NNAT, POC1A, NOS1AP, EPB41L1, WIPF2, RUNDC3A, HAPLN4, NBEAL1, PROM1, TPRG1L, BRINP1, TMEM268, ECM1, KCNH6, CACNG3, LIMK1, OSBPL10, INTS4, RORA, CELF4, RUSC2, KLHDC1, CAMK2B, L1CAM, NCDN, PHYHIP, RIT1, KIAA0513, RP2, CHRM1, TLR3, KCNJ8, MAP1A, PCSK2, CABP1, MYL12A, ZKSCAN8, KSR2, HERPUD2, UCHL3, AP1B1, NCKIPSD, PCDHA5, FAM114A2, PRPF40A, KIAA1217, ABHD3, INTS8, DBP, KIF6, CPEB3, DOP1B, WDR76, DCC, ZER1, TRIM58, SATB1, PARP4, GEN1, HPCA, USP20, NPTX1, PRP4K, SSTR3, PDPK1, IGFBP7, TMBIM1, UGGT2, TIGD1, STYXL1, RFX5, SMCHD1, CENPI, PAK5, RHBDL3, BSCL2, IRAK4, ADARB1, SLC1A6, ADCY1, PTGR3, PDK2, MPPED1, NT5DC3, RCOR2, ZNF844, LIMK2, FAM76B, SPTBN2, MAPRE3, AP2A1, CXorf38, DTNBP1, NCAPG2, DGCR2, SCN1B, SLC17A7, CAMK1D, CDK4, ZFYVE16, TACR2, PELI3, MRTFB, DDN, NECAB3, STIM1, ZNF578, ANK1, RUNDC1, PPFIA3, ARHGAP44, KHK, SKIDA1, ATXN7L3, PNMA8B, MVP, UBOX5, GPI, SMAD4, GNB1, HECTD2, PURG, SAC3D1, CKB, DHX30, METTL3, OLFM1, LYPD5, PMEPA1, ANKIB1, PHLPP2, WDR37, MT1X, S100A10, BRD7, PPIP5K1, FAM114A1, SLITRK3, ZFPM2, BASP1, ARHGEF11, ZNRD2, BLCAP, LYPD8, CAMK2A, SPATA6, NID2, MAGEL2, PRKCZ, GALNT9, MEF2D, ATP2B4, GASK1A, EXOSC1, DESI2, GDAP1L1, GRAMD1B, SHISA9, MPG, SERP2, GRINA, IWS1, ZNF385B, BCAS4, FAIM2, RIMS3, EEF1A2, SFT2D3, TOMM40L, FRRS1L, SEC23IP, VPS53, CLEC2L, SRGAP3, DOCK3, GABBR2, ELF2, IDS, PJVK, THSD4, SLC60A1, CAMK2N1, KCNS2, RAB3A, FSD1, KCTD2, TMEM233, THY1, GLRA1, ARMCX4, ARHGEF25, INPP4A, AAK1, CWF19L2, FHDC1, NUP160, HTR1E, OGDHL, CHD1L, DCX, DDX60, PRSS3, ABCG4, MYH10, ZNF558, PPP2R5D, CX3CL1, MEF2A, SRRM4, ZNF737, WIPF3, U2SURP, CRCP, DLG4, EGR4, CAMKV, RNF217, RAP1GAP2, DHRS9, HTT, PI4K2A, EFNA5, JCAD, PPARGC1A, C19orf12, RNF157, DNM1, SPTAN1, KCNB1, IPO9, FGF5, KLC2, CCZ1B, ADHFE1, SCN4B, ESCO1, PFKP, TUBGCP2, RMDN1, ABTB3, PPP2R2C, EPHX2, HTR1F, FUT8, LOC102724159, MANSC1, TTC39A, TMEM130, HS3ST1, PGBD5, UNC5CL, TMEM121B, RHBDD2, VSTM2L, PLXNA4, FLAD1, GABRD, APOL6, FMN1, FRAS1, SHMT1, ZSCAN9, SCYL1, TPM4, FKBP1A, ASIC2, SCN3B, PDXP, CNKSR2, FBXO42, RITA1, PI4KA, SYN1, KLHDC3, MADD, TOLLIP, IP6K1, DAGLB, SLC38A8, SPATS2, ATL3, ZBTB18, WBP2NL, RIMS4, IL13RA1, TLE5, AASS, GAL3ST3, NFYC, NCR3LG1, TBC1D25, NRGN, UGDH, CCNG2, SGMS1, MATK, DIRAS1, CAMSAP1, REEP2, UTP4, MRPL12, CCDC90B, GPRIN1, FGF2, DMTN, ZNF274, BCL7A, KCTD17, SYNGR3, KIAA1549L, TRMT9B, HBB, TMEM35B, MKLN1, METTL25, GRIN2B, LYNX1, STX1A, PHF24, ATP2B2, GINS2, HYCC1, SHD, MYADM, LARP1, RASGEF1A, FBXO7, DAPK3, KLHL38, CACNG2, PRKACA, SNCB, ANKRD13A, CBFB, IL33R, NIPAL2, ZNF257, EGR1, PLA2R1, SDCCAG8, SEZ6L, PPWD1, CACNB1, KCNH7, KNOP1, USP34, ELAVL1, GNB5, PTPN1, FBXL20, KLHL22, EFHD2, ESF1, KATNBL1, EIF4ENIF1, UQCC6, UNC80, ASTN1, CDKN2A, HBP1, LARGE1, ADAD2, R3HCC1L, RFC5, ATP2B3, CACNB3, HDAC1, ZNF582, SCAMP5, PNKD, STXBP1, PDE1B, CBLN4, CDC73, KCTD1, CAV2, SLIT3, PEX14, RAC3, PTPN5, DENND5B, ZNF428, POGLUT3, LCORL, ZDHHC22, PRR14L, MED9, FRZB, AP1M1, CRACDL, HPCAL4, ANKRD49, TRAPPC5, TRNP1, EFNA3, LIPT1, ITPKA, CHRM3, RTL5, GABRQ, DNAH12, RGMB, TMEM158, FSTL4, CDH22, RET, HEXA, TMEM38A, PLD3, ACTL6B, ZFAND2B, MIEF2, AP3B1, CCDC85A, ATP13A2, CACNA1E, SLC27A4, ZNF766, EMP1, KIF3C, FLVCR2, PRPH2, TMEM176B, CSNK2A2, B4GALNT1, DNAJC5, ZNF799, STUB1, SPOCK2, THRB, LY96, POLR2E, TMEM151B, ITSN2, GINM1, SCN8A, COMMD7, CALY, STX1B, CPEB1, LRRC58, CNTNAP1, PAQR6, TOR1AIP2, CPLX1, GRK3, ALKBH4, ZDHHC5, USP27X, VAMP2, KAT8, DLX6, CLPTM1, HIVEP2, CDKAL1, TUSC2, ANKRD33B, TENM4, STAG1, MEST, RNF17, ABCC5, LRRCC1, ENTPD6, ACOT7, LPCAT4, LEKR1, NAB2, GPLD1, ASPHD2, TMEM198, GALNT14, DALRD3, MCTP2, SLC7A4, KCNMA1, RPS28, APBA2, ELAPOR1, RABGGTA, NPTXR, SGSM1, PTPRN, FGF13, NCOA1, CLSTN3, TSHZ3, ATXN1, SNX18, PTRH1, TTC9

Column: 13195_2019_558_MOESM1_ESM.xlsx-Black-allLLIDs
Caption: co-expressed module eigengenes—ME—to three traits, sex, age, and APOE genotype (Additional file 6: Figure S**1**)  Additional file 1: Table S1. ME membership
Genes (224): VAMP8, SIGLEC10, LIPG, TYMP, STING1, LYVE1, SERPINA1, FBP1, ANKRD22, C16orf54, KCNJ5, CNPY3, PSTPIP2, FCGR3A, TYROBP, CD4, APBB1IP, PIK3AP1, LCP1, S100A11, CD93, BRCA2, TGFBR1, RUNX1, ABI3, ARHGAP25, JAK3, MGST2, NCF2, MX2, NABP1, EBI3, SP100, TMIGD3, ADORA3, CARD16, TMEM156, INPP5D, PROCR, STEAP3, APOC1, FOLR2, CPVL, C1QA, DUSP28, C3AR1, MYO1F, FCER1G, IFI30, NCOA3, PIK3CG, SIGLEC7, RNASE6, CASP1, GPR65, SIGLEC14, OTULINL, DTL, ACP3, KRT10, CD163, MT1A, GIMAP4, CD68, SNX20, CISH, RGS19, PTAFR, GNA15, WDFY4, TLR2, ITGB2, FGL2, RCSD1, LAT2, CD33, CD74, IRF8, CSF3, LCP2, SYK, GCH1, DOCK2, PLBD1, CD84, NCKAP1L, STEAP4, DENND2D, GPR84, PLVAP, ARHGDIB, TLR7, ADGRE1, C3, SLC6A20, SLFN13, LRG1, BCL2A1, IL18, SLA, PTPRC, NCF4, DOCK11, GBP5, SASH3, PLEK, FGD2, GPR34, HAMP, DAPP1, NIBAN1, MNDA, GAPT, TLR1, ARHGAP30, RHBDF2, LMO2, TFEC, GSTO2, LYN, IGSF6, RNASE2, TIPE2, HCLS1, ARPC1B, HCK, ST6GAL1, HCST, CCR1, TLR6, TMEM119, TREM2, MCM3, F13A1, CCR5, LY86, LHFPL2, BIN2, ITGAM, VSIG4, VAV1, CSF1R, TXLNB, CD53, TOE1, LDOC1, CD180, TRIM38, PGM2, SLC26A2, HPSE, HAVCR2, MS4A6A, P2RY12, TM4SF18, CYBB, TGFBR2, PLAU, LRRC25, ADGRG5, TLR10, RGS18, SLC2A5, GMFG, LPAR5, CD300A, LRRC34, SIGLEC9, CTSZ, KCTD12, KYNU, FCGBP, FCGR2A, CD14, MILR1, ALOX5AP, TBXAS1, HPGDS, CYTH4, RBM47, SQOR, TMEM109, PRXL2C, KCNK13, C1QC, IKBKE, SLFN11, FPR1, RASAL3, CYSLTR1, CHEK2, CMTM6, TXLNG, IL21R, SLC31A1, LAPTM5, C1QB, BTK, RAC2, RAMP3, PTPN6, DOCK8, FCGR1A, SLC25A19, ITGAL, TLR8, CTSS, IKZF1, IL17RA, FYB1, ADGRG6, SCIN, PLAC8, CYFIP1, CD86, MARCO, OLFML3, KIAA0040, BLNK, ENTPD1, CYBA, CX3CR1, STAB1, CCND1
